Paper: PMC9074311
Source: Rummagene, which extracts columns of genes from supplementary tables. Genes are given as human symbols even where the study used another organism, and not in the table's order.

Column: 12917_2022_Article_3253.nxml--ID
Caption: extension at 72 °C for 35 s. The primers used are listed in Table **12**  The top 10 upregulated and downregulated DEGs of Tn1,Tn2,Tn3 vs An1,An2,An3KRT4NPTX2CA4LOC108636562LOC102183480KRT39LOC102188015LOC108635405STUMFAM167ALOC102175358PDK4EGFL6LRP1BLOC102191700FAT4LOC102171556LOC108633257
Genes (10): CA4 EGFL6 FAM167A FAT4 KRT39 KRT4 LRP1B NPTX2 PDK4 STUM
